Paper: PMC8288003
Gene lists read by software from the paper's tables and supplementary files (Rummagene). Names were converted to human gene symbols, whatever the organism studied; row order is not kept.

Column: CTM2-11-e479-s004.docx-1-GeneSymbol
Caption: an internal control. All specific primers used in the study are listed in Table **S1**  Supporting Information  Click here for additional data file
Genes (5): MGAM EID3 LIF ALKAL2 LTA

Column: CTM2-11-e479-s004.docx-1-Unnamed_1
Caption: an internal control. All specific primers used in the study are listed in Table **S1**  Supporting Information  Click here for additional data file
Genes (5): IL6 IL36R TNIP3 ZNF460 TNFAIP3

Column: CTM2-11-e479-s004.docx-1-Unnamed_2
Caption: an internal control. All specific primers used in the study are listed in Table **S1**  Supporting Information  Click here for additional data file
Genes (5): BIRC3 IRAK2 CSF3 FCAR CLCF1

Column: CTM2-11-e479-s004.docx-1-Unnamed_3
Caption: an internal control. All specific primers used in the study are listed in Table **S1**  Supporting Information  Click here for additional data file
Genes (5): PPP1R3B NFKBIA ZNF490 RHOB CSRNP1

Column: CTM2-11-e479-s004.docx-2-GeneSymbol
Caption: an internal control. All specific primers used in the study are listed in Table **S1**  Supporting Information  Click here for additional data file
Genes (11): CXCR2 IL6 TLR2 CCR6 CSTA CCL5 SLC6A4 CXCR3 CYP1A1 CYP2D6 CHRM3

Column: CTM2-11-e479-s004.docx-2-GeneSymbol_1
Caption: an internal control. All specific primers used in the study are listed in Table **S1**  Supporting Information  Click here for additional data file
Genes (11): SLC52A3 LTA CYP2E1 TLR7 F2 SLC4A1 NPPA GPT CSF2RA ABCA3 TRPV1

Column: CTM2-11-e479-s004.docx-2-Unnamed_2
Caption: an internal control. All specific primers used in the study are listed in Table **S1**  Supporting Information  Click here for additional data file
Genes (10): BGLAP IL15 CSF3 CXCR4 AGER SLC11A1 C5AR1 TLR9 CD274 SERPINC1

Column: CTM2-11-e479-s004.docx-2-Unnamed_3
Caption: an internal control. All specific primers used in the study are listed in Table **S1**  Supporting Information  Click here for additional data file
Genes (10): PTGS2 GP1BB IL6R LTB4R NCF1 PDE4C LCN1 HBEGF TBX1 CD28

Column: CTM2-11-e479-s004.docx-2-Unnamed_4
Caption: an internal control. All specific primers used in the study are listed in Table **S1**  Supporting Information  Click here for additional data file
Genes (10): SLC6A3 NME9 GHRL SIGLEC9 FNDC5 KLF6 NFKBIA ADAM8 MDM2 CYP1A2

Column: CTM2-11-e479-s004.docx-2-Unnamed_5
Caption: an internal control. All specific primers used in the study are listed in Table **S1**  Supporting Information  Click here for additional data file
Genes (10): CCL24 ASTN2 CCL22 CDH23 ELMO1 NR4A3 ESM1 HAS2 HYAL1 CD209
